Gene lists read by software from the paper's tables and supplementary files (Rummagene). Names were converted to human gene symbols, whatever the organism studied; row order is not kept.

Genes (11): ACAA1, ACADS, ACO1, ACOX1, FBP1, FH, G6PC1, IDH1, MDH1, PCK1, SDHA
Column: 41598_2025_Article_30526.nxml-Table_1-Gene

Paper: PMC12783150
